Paper: PMC6733509
Gene lists read by software from the paper's tables and supplementary files (Rummagene). Names were converted to human gene symbols, whatever the organism studied; row order is not kept.

Column: pone.0222345.s003.docx-0-A2M
Caption: 151 genes studied in 34 articles. However, the majority of genes (n = 133, **S3 File**)  List of 133 genes analyzed in less than three research articles.(DOCX)  Click here for additional data file
Genes (10): PCK1, NDN, FARP1, CKM, SERPINA5, TFEB, BEX2, HFE, JUN, VEGFC

Column: pone.0222345.s003.docx-0-ADIPOQ
Caption: 151 genes studied in 34 articles. However, the majority of genes (n = 133, **S3 File**)  List of 133 genes analyzed in less than three research articles.(DOCX)  Click here for additional data file
Genes (11): HOXA11, HBA2, MMP3, JUND, PCNA, COMP, TNFRSF12A, VHL, PRKN, SLC22A3, BHLHE41

Column: pone.0222345.s003.docx-0-AKT1
Caption: 151 genes studied in 34 articles. However, the majority of genes (n = 133, **S3 File**)  List of 133 genes analyzed in less than three research articles.(DOCX)  Click here for additional data file
Genes (11): TRAF6, NEDD4, PROX1, FGA, HSD11B1, PDK4, CCN1, HBD, YY1, MRTFA, SLC25A37

Column: pone.0222345.s003.docx-0-AMBRA1
Caption: 151 genes studied in 34 articles. However, the majority of genes (n = 133, **S3 File**)  List of 133 genes analyzed in less than three research articles.(DOCX)  Click here for additional data file
Genes (10): CS, HDGF, LPL, PRSS36, SLC38A1, FGG, MRTFB, HSP90AB1, CCND1, TRIM32

Column: pone.0222345.s003.docx-0-ANGPTL7
Caption: 151 genes studied in 34 articles. However, the majority of genes (n = 133, **S3 File**)  List of 133 genes analyzed in less than three research articles.(DOCX)  Click here for additional data file
Genes (9): IER5, PINK1, SOD1, UCP2, PTPRC, HES1, FIS1, CTSL, NNMT

Column: pone.0222345.s003.docx-0-ANKRD1
Caption: 151 genes studied in 34 articles. However, the majority of genes (n = 133, **S3 File**)  List of 133 genes analyzed in less than three research articles.(DOCX)  Click here for additional data file
Genes (8): FLRT3, SOD2, PMEPA1, UCP3, RAB10, BHLHE40, HIF1A, NOS2

Column: pone.0222345.s003.docx-0-ATF3
Caption: 151 genes studied in 34 articles. However, the majority of genes (n = 133, **S3 File**)  List of 133 genes analyzed in less than three research articles.(DOCX)  Click here for additional data file
Genes (10): HIF3A, SPSB1, IGLL5, CEBPA, ULK1, NR3C1, FST, DSTN, RAB15, PMP22

Column: pone.0222345.s003.docx-0-ATG5
Caption: 151 genes studied in 34 articles. However, the majority of genes (n = 133, **S3 File**)  List of 133 genes analyzed in less than three research articles.(DOCX)  Click here for additional data file
Genes (12): SRF, MYC, MCAT, PPARA, HINT3, UVRAG, EGR1, CGREF1, IL1B, RCAN1, OTUD1, GADD45A

Column: pone.0222345.s003.docx-0-ATG7
Caption: 151 genes studied in 34 articles. However, the majority of genes (n = 133, **S3 File**)  List of 133 genes analyzed in less than three research articles.(DOCX)  Click here for additional data file
Genes (11): PAX3, HK2, GPT, MEF2C, MYH1, SUMO2, SAA1, VEGFA, PPARD, CHRDL2, IL32

Column: pone.0222345.s003.docx-0-BCL2_PI3KCIII
Caption: 151 genes studied in 34 articles. However, the majority of genes (n = 133, **S3 File**)  List of 133 genes analyzed in less than three research articles.(DOCX)  Click here for additional data file
Genes (9): HLA-F, MEF2D, PPARG, IRX4, SUMO3, PAX7, EVX1, VEGFB, MYH2
